Source: Rummagene, which extracts columns of genes from supplementary tables. Genes are given as human symbols even where the study used another organism, and not in the table's order.

Genes (11): DAAM1 DAAM2 FHDC1 FHOD1 FHOD3 FMN1 FMN2 FMNL1 FMNL2 FMNL3 INF2
Column: iplt-30-1481937.nxml--Abb_protein_name
Caption: (3). A list of the formin proteins expressed in mammalian cells is given in **Table I**  Mammalian formin proteins and their abundance in human and mouse plateletsDAAM1DAAM2DIAP1 (mDia1)DIAP2 (mDia2)DIAP3 (mDia3)FHDC1FHOD1FHOD3FMN1FMN2FMNL1FMNL2FMNL3DelphilinINF2

Paper: PMC6406210
